Gene lists read by software from the paper's tables and supplementary files (Rummagene). Names were converted to human gene symbols, whatever the organism studied; row order is not kept.

Genes (12): TOMM20 FUNDC1 TFAM NRF1 BNIP3L PPARGC1A BNIP3 GABARAPL1 SQSTM1 MAP1LC3B DNM1L PRKN
Column: MUS-60-769-s001.docx-1-Target
Caption: cDNA was synthesized and polymerase chain reaction (PCR) was performed as described in the **Supporting Information Methods**  Appendix S1. Supporting Information  Click here for additional data file

Paper: PMC6900132
